Paper: PMC8338761 (part 4 of 4)
Gene lists read by software from the paper's tables and supplementary files (Rummagene). Names were converted to human gene symbols, whatever the organism studied; row order is not kept.

Column: NIHMS1703002-supplement-Supplementary_Tables.xlsx-Table_S5-Unnamed_268
Caption: clinically and histopathologically unremarkable donors of both sexes across fetal development (Fig. 1b and **Supplementary Tables 1**)
Genes (7): SLC25A1, KIF3B, ASH1L, CAPN1, MDN1, MAP3K10, CUEDC2

Column: NIHMS1703002-supplement-Supplementary_Tables.xlsx-Table_S5-Unnamed_269
Caption: clinically and histopathologically unremarkable donors of both sexes across fetal development (Fig. 1b and **Supplementary Tables 1**)
Genes (7): IGFBP7, TFB1M, CES1, THOC6, LMBR1L, SMG7, PCDHAC1

Column: NIHMS1703002-supplement-Supplementary_Tables.xlsx-Table_S5-Unnamed_270
Caption: clinically and histopathologically unremarkable donors of both sexes across fetal development (Fig. 1b and **Supplementary Tables 1**)
Genes (7): OS9, WWP1, ALDOA, SH3RF1, NUP88, SCRIB, ALG11

Column: NIHMS1703002-supplement-Supplementary_Tables.xlsx-Table_S5-Unnamed_271
Caption: clinically and histopathologically unremarkable donors of both sexes across fetal development (Fig. 1b and **Supplementary Tables 1**)
Genes (7): ERLIN2, YWHAG, FZD3, RMC1, STK39, IMPDH1, OLFM2

Column: NIHMS1703002-supplement-Supplementary_Tables.xlsx-Table_S5-Unnamed_272
Caption: clinically and histopathologically unremarkable donors of both sexes across fetal development (Fig. 1b and **Supplementary Tables 1**)
Genes (6): PARP8, POMT1, ATRNL1, UBL5, MPRIP, EHD1

Column: NIHMS1703002-supplement-Supplementary_Tables.xlsx-Table_S5-Unnamed_273
Caption: clinically and histopathologically unremarkable donors of both sexes across fetal development (Fig. 1b and **Supplementary Tables 1**)
Genes (7): NLK, NEIL3, ZNF138, USP7, MCTP1, LSM11, CCDC47

Column: NIHMS1703002-supplement-Supplementary_Tables.xlsx-Table_S5-Unnamed_274
Caption: clinically and histopathologically unremarkable donors of both sexes across fetal development (Fig. 1b and **Supplementary Tables 1**)
Genes (7): RPS6KA1, COX7A2L, TIMM10, AKR1B1, GRID2, CDC6, ENO2

Column: NIHMS1703002-supplement-Supplementary_Tables.xlsx-Table_S5-Unnamed_275
Caption: clinically and histopathologically unremarkable donors of both sexes across fetal development (Fig. 1b and **Supplementary Tables 1**)
Genes (7): CDCA7, EPHB2, CADM1, NELL1, ASAH2B, ATP6V1A, FIP1L1

Column: NIHMS1703002-supplement-Supplementary_Tables.xlsx-Table_S5-Unnamed_276
Caption: clinically and histopathologically unremarkable donors of both sexes across fetal development (Fig. 1b and **Supplementary Tables 1**)
Genes (7): MAP3K1, MYL12B, MGAT4C, NFKBIA, CEP128, AP1B1, AGT

Column: NIHMS1703002-supplement-Supplementary_Tables.xlsx-Table_S5-Unnamed_277
Caption: clinically and histopathologically unremarkable donors of both sexes across fetal development (Fig. 1b and **Supplementary Tables 1**)
Genes (7): NAPA, RAC1, IFT88, KLHL22, CNPY3, CUL2, OBSCN

Column: NIHMS1703002-supplement-Supplementary_Tables.xlsx-Table_S5-Unnamed_278
Caption: clinically and histopathologically unremarkable donors of both sexes across fetal development (Fig. 1b and **Supplementary Tables 1**)
Genes (5): PRMT8, E2F1, PPP1R3C, APBB2, ZNF627

Column: NIHMS1703002-supplement-Supplementary_Tables.xlsx-Table_S5-Unnamed_279
Caption: clinically and histopathologically unremarkable donors of both sexes across fetal development (Fig. 1b and **Supplementary Tables 1**)
Genes (5): NECTIN1, DYNC2LI1, RBMS1, PHLDB1, TRIM44

Column: NIHMS1703002-supplement-Supplementary_Tables.xlsx-Table_S5-Unnamed_280
Caption: clinically and histopathologically unremarkable donors of both sexes across fetal development (Fig. 1b and **Supplementary Tables 1**)
Genes (7): SF3A1, OCIAD2, POU3F3, SGTA, ARHGEF33, SEC13, LSM2

Column: NIHMS1703002-supplement-Supplementary_Tables.xlsx-Table_S5-Unnamed_281
Caption: clinically and histopathologically unremarkable donors of both sexes across fetal development (Fig. 1b and **Supplementary Tables 1**)
Genes (7): TOR1A, CCM2, UBE2Z, HMGN1, FEZ2, PRPF39, NELFB

Column: NIHMS1703002-supplement-Supplementary_Tables.xlsx-Table_S5-Unnamed_282
Caption: clinically and histopathologically unremarkable donors of both sexes across fetal development (Fig. 1b and **Supplementary Tables 1**)
Genes (7): RBPJ, MROH1, MDFI, CEP78, ARPP19, ZNF711, WDR41

Column: NIHMS1703002-supplement-Supplementary_Tables.xlsx-Table_S5-Unnamed_283
Caption: clinically and histopathologically unremarkable donors of both sexes across fetal development (Fig. 1b and **Supplementary Tables 1**)
Genes (7): AMPH, ARHGAP35, JUP, CIAPIN1, NDUFAF1, SEC23B, PABPC1L2A

Column: NIHMS1703002-supplement-Supplementary_Tables.xlsx-Table_S5-Unnamed_284
Caption: clinically and histopathologically unremarkable donors of both sexes across fetal development (Fig. 1b and **Supplementary Tables 1**)
Genes (7): ADRM1, TMX2, CEP70, RRAGB, VPS13D, ZMYM2, ADD2

Column: NIHMS1703002-supplement-Supplementary_Tables.xlsx-Table_S5-Unnamed_285
Caption: clinically and histopathologically unremarkable donors of both sexes across fetal development (Fig. 1b and **Supplementary Tables 1**)
Genes (7): VAT1, RPS15, ANXA2, PYGB, SFMBT2, GTF3C1, ASPH

Column: NIHMS1703002-supplement-Supplementary_Tables.xlsx-Table_S5-Unnamed_286
Caption: clinically and histopathologically unremarkable donors of both sexes across fetal development (Fig. 1b and **Supplementary Tables 1**)
Genes (7): NPY, C1QTNF4, NDUFC1, USP24, PCDHA13, DDR2, FYTTD1

Column: NIHMS1703002-supplement-Supplementary_Tables.xlsx-Table_S5-Unnamed_287
Caption: clinically and histopathologically unremarkable donors of both sexes across fetal development (Fig. 1b and **Supplementary Tables 1**)
Genes (7): SLIT1, H1-2, SMCHD1, WLS, ZC3H15, SERP2, RNF19A

Column: NIHMS1703002-supplement-Supplementary_Tables.xlsx-Table_S5-Unnamed_288
Caption: clinically and histopathologically unremarkable donors of both sexes across fetal development (Fig. 1b and **Supplementary Tables 1**)
Genes (7): MACO1, CASP2, FBXW5, ECHS1, SDR39U1, MAP4K5, LIMCH1

Column: NIHMS1703002-supplement-Supplementary_Tables.xlsx-Table_S5-Unnamed_289
Caption: clinically and histopathologically unremarkable donors of both sexes across fetal development (Fig. 1b and **Supplementary Tables 1**)
Genes (5): EHMT2, TRPC3, ADRA2C, CALM3, FIRRM

Column: NIHMS1703002-supplement-Supplementary_Tables.xlsx-Table_S5-Unnamed_290
Caption: clinically and histopathologically unremarkable donors of both sexes across fetal development (Fig. 1b and **Supplementary Tables 1**)
Genes (6): DCAF7, TLE2, ZNF540, ADGRV1, PSMD8, ZC3H7B

Column: NIHMS1703002-supplement-Supplementary_Tables.xlsx-Table_S5-Unnamed_291
Caption: clinically and histopathologically unremarkable donors of both sexes across fetal development (Fig. 1b and **Supplementary Tables 1**)
Genes (6): IGSF9B, NXPH4, FNBP1L, NUDT1, SFSWAP, SNRPF

Column: NIHMS1703002-supplement-Supplementary_Tables.xlsx-Table_S5-Unnamed_292
Caption: clinically and histopathologically unremarkable donors of both sexes across fetal development (Fig. 1b and **Supplementary Tables 1**)
Genes (6): DDX3X, ARGLU1, GRM3, LRRC3B, TSPAN3, DHX40

Column: NIHMS1703002-supplement-Supplementary_Tables.xlsx-Table_S5-Unnamed_293
Caption: clinically and histopathologically unremarkable donors of both sexes across fetal development (Fig. 1b and **Supplementary Tables 1**)
Genes (6): APH1A, DNM1, BACC1, PNCK, COL5A2, ADARB1

Column: NIHMS1703002-supplement-Supplementary_Tables.xlsx-Table_S5-Unnamed_294
Caption: clinically and histopathologically unremarkable donors of both sexes across fetal development (Fig. 1b and **Supplementary Tables 1**)
Genes (5): VPS41, SEPTIN11, CCDC138, KSR1, CABYR

Column: NIHMS1703002-supplement-Supplementary_Tables.xlsx-Table_S5-Unnamed_295
Caption: clinically and histopathologically unremarkable donors of both sexes across fetal development (Fig. 1b and **Supplementary Tables 1**)
Genes (5): NOL4L, ATIC, CTNND2, SORL1, HCN4

Column: NIHMS1703002-supplement-Supplementary_Tables.xlsx-Table_S5-Unnamed_296
Caption: clinically and histopathologically unremarkable donors of both sexes across fetal development (Fig. 1b and **Supplementary Tables 1**)
Genes (5): INA, MAN2A2, UBE2E3, TOPBP1, ARID4A

Column: NIHMS1703002-supplement-Supplementary_Tables.xlsx-Table_S5-Unnamed_297
Caption: clinically and histopathologically unremarkable donors of both sexes across fetal development (Fig. 1b and **Supplementary Tables 1**)
Genes (5): DNAJC6, CSTB, TGFBR1, ATF7IP, NDRG3

Column: NIHMS1703002-supplement-Supplementary_Tables.xlsx-Table_S5-Unnamed_298
Caption: clinically and histopathologically unremarkable donors of both sexes across fetal development (Fig. 1b and **Supplementary Tables 1**)
Genes (5): SPECC1L, TIMP2, ESCO2, EIF2B2, MAP1LC3B

Column: NIHMS1703002-supplement-Supplementary_Tables.xlsx-Table_S5-Unnamed_299
Caption: clinically and histopathologically unremarkable donors of both sexes across fetal development (Fig. 1b and **Supplementary Tables 1**)
Genes (5): SMC2, CACNG7, NPAT, NBR1, DDOST

Column: NIHMS1703002-supplement-Supplementary_Tables.xlsx-Table_S5-Unnamed_300
Caption: clinically and histopathologically unremarkable donors of both sexes across fetal development (Fig. 1b and **Supplementary Tables 1**)
Genes (5): GLUD2, EBF1, PCDH8, HYOU1, ORC6

Column: NIHMS1703002-supplement-Supplementary_Tables.xlsx-Table_S5-Unnamed_301
Caption: clinically and histopathologically unremarkable donors of both sexes across fetal development (Fig. 1b and **Supplementary Tables 1**)
Genes (5): PRKDC, DTNB, DOCK9, RAP1B, MVB12B

Column: NIHMS1703002-supplement-Supplementary_Tables.xlsx-Table_S5-Unnamed_302
Caption: clinically and histopathologically unremarkable donors of both sexes across fetal development (Fig. 1b and **Supplementary Tables 1**)
Genes (5): TRIP11, FAT4, PPP2R1A, POLR2C, FAM50A

Column: NIHMS1703002-supplement-Supplementary_Tables.xlsx-Table_S5-Unnamed_305
Caption: clinically and histopathologically unremarkable donors of both sexes across fetal development (Fig. 1b and **Supplementary Tables 1**)
Genes (5): LAMTOR4, SPATA7, RCN1, NIFK, KPNA5

Column: NIHMS1703002-supplement-Supplementary_Tables.xlsx-Table_S5-Unnamed_306
Caption: clinically and histopathologically unremarkable donors of both sexes across fetal development (Fig. 1b and **Supplementary Tables 1**)
Genes (5): MCOLN1, CEP83, DCLK2, VPS35L, IDH3B

Column: NIHMS1703002-supplement-Supplementary_Tables.xlsx-Table_S5-Unnamed_307
Caption: clinically and histopathologically unremarkable donors of both sexes across fetal development (Fig. 1b and **Supplementary Tables 1**)
Genes (5): DNAJC7, PRICKLE2, CPNE7, H2AC4, NIPBL

Column: NIHMS1703002-supplement-Supplementary_Tables.xlsx-Table_S5-Unnamed_308
Caption: clinically and histopathologically unremarkable donors of both sexes across fetal development (Fig. 1b and **Supplementary Tables 1**)
Genes (5): SDK1, ZMIZ1, ACSL3, RFC3, SF3B1

Column: NIHMS1703002-supplement-Supplementary_Tables.xlsx-Table_S5-Unnamed_309
Caption: clinically and histopathologically unremarkable donors of both sexes across fetal development (Fig. 1b and **Supplementary Tables 1**)
Genes (5): MRPS30, KIF18B, CD200, CCAR2, STRIP1

Column: NIHMS1703002-supplement-Supplementary_Tables.xlsx-Table_S5-Unnamed_310
Caption: clinically and histopathologically unremarkable donors of both sexes across fetal development (Fig. 1b and **Supplementary Tables 1**)
Genes (5): SCD, MAGED4B, SLC24A3, SPG11, SKOR1

Column: NIHMS1703002-supplement-Supplementary_Tables.xlsx-Table_S5-Unnamed_311
Caption: clinically and histopathologically unremarkable donors of both sexes across fetal development (Fig. 1b and **Supplementary Tables 1**)
Genes (5): HNRNPUL2, MAGED4, SLITRK5, ZNF521, LTBP4

Column: NIHMS1703002-supplement-Supplementary_Tables.xlsx-Table_S5-Unnamed_313
Caption: clinically and histopathologically unremarkable donors of both sexes across fetal development (Fig. 1b and **Supplementary Tables 1**)
Genes (5): INPP5F, IP6K1, RACGAP1, BOLA2B, COX17

Column: NIHMS1703002-supplement-Supplementary_Tables.xlsx-Table_S5-Unnamed_315
Caption: clinically and histopathologically unremarkable donors of both sexes across fetal development (Fig. 1b and **Supplementary Tables 1**)
Genes (5): COQ6, LONP1, H1-5, CPNE2, GUCY1B1

Column: NIHMS1703002-supplement-Supplementary_Tables.xlsx-Table_S5-Unnamed_316
Caption: clinically and histopathologically unremarkable donors of both sexes across fetal development (Fig. 1b and **Supplementary Tables 1**)
Genes (5): GLMN, DOK4, SYT1, H3C2, PSMC5

Column: NIHMS1703002-supplement-Supplementary_Tables.xlsx-Table_S5-Unnamed_317
Caption: clinically and histopathologically unremarkable donors of both sexes across fetal development (Fig. 1b and **Supplementary Tables 1**)
Genes (5): SAT2, ISCA1, NMNAT2, RGS11, UBE3C

Column: NIHMS1703002-supplement-Supplementary_Tables.xlsx-Table_S5-Unnamed_318
Caption: clinically and histopathologically unremarkable donors of both sexes across fetal development (Fig. 1b and **Supplementary Tables 1**)
Genes (5): GLS, TCF25, AGPAT1, STARD3, MAT2A

Column: NIHMS1703002-supplement-Supplementary_Tables.xlsx-Table_S5-Unnamed_319
Caption: clinically and histopathologically unremarkable donors of both sexes across fetal development (Fig. 1b and **Supplementary Tables 1**)
Genes (5): RFC2, GHR, NCOR1, WASF3, SIDT2

Column: NIHMS1703002-supplement-Supplementary_Tables.xlsx-Table_S5-Unnamed_320
Caption: clinically and histopathologically unremarkable donors of both sexes across fetal development (Fig. 1b and **Supplementary Tables 1**)
Genes (5): RAB3C, MAGI2, AHCYL1, FBN3, CEP192

Column: NIHMS1703002-supplement-Supplementary_Tables.xlsx-Table_S5-Unnamed_321
Caption: clinically and histopathologically unremarkable donors of both sexes across fetal development (Fig. 1b and **Supplementary Tables 1**)
Genes (5): MCM4, GNG2, GADD45GIP1, NBEA, COX8A

Column: NIHMS1703002-supplement-Supplementary_Tables.xlsx-Table_S5-Unnamed_322
Caption: clinically and histopathologically unremarkable donors of both sexes across fetal development (Fig. 1b and **Supplementary Tables 1**)
Genes (5): TRIR, H1-1, MGAT4B, IMMT, HSD17B10

Column: NIHMS1703002-supplement-Supplementary_Tables.xlsx-Table_S10-Supplementary_Table_10_Differentially_expressed_genes_within_RL
Caption: clinically and histopathologically unremarkable donors of both sexes across fetal development (Fig. 1b and **Supplementary Tables 1**)
Genes (1052): NETO2, GRM3, CELF2, LAMA2, SFXN5, ROBO1, CAMK2B, NR2F1, HMGCLL1, SORCS1, TTLL5, MIEN1, CHN2, KLHL5, SCN3B, OSBPL3, ACTR1A, MTUS1, MKI67, SEMA3D, STK32B, DPYD, MBNL2, VWA3A, RBMS1, GABRB2, LPP, INSYN2B, SLC23A2, PRDM8, FLVCR2, FSTL5, SV2B, CCDC186, SOX4, H4C3, PDZRN4, SASH1, SLC24A3, MOB1B, SLC1A6, SND1, KDM6B, CADPS2, FREM1, RORB, SULF1, ZMAT1, PACRG, CADM2, TTC6, PLSCR4, SLC6A1, PDE3A, PRUNE2, CACNB2, ABHD6, WWC1, KCNH7, SORBS1, MTMR7, FKBP10, CCSER1, PPFIA2, ASAP1, MAPK15, RALGPS1, PRKAR2B, FAM135A, SEL1L3, SPATA6, HUNK, SYT16, CNTNAP5, ITSN2, PEAK1, PLEKHG1, GALNT10, PLCL1, CACNA1D, NNAT, KIRREL3, PTPN14, FGF13, ATP8A2, BMP7, CDH18, ST6GALNAC3, NOS1AP, PTN, FCHSD2, ELN, LRRC1, ASTN2, SPAG1, LDLRAD4, MDGA1, RNF180, OSBPL6, GAD2, RIMS2, MAMLD1, GNG12, DLGAP3, FOXP2, ANK1, CNTN3, CSRNP3, UNC5C, KITLG, VAT1L, EIF3E, RGS7, GLCE, EDIL3, AVIL, CHRDL1, PCDH10, CACNA1E, CNTNAP4, TAFA5, GRIP1, HSPA12A, E2F7, SLC7A11, L2HGDH, CTNNA2, NCKAP5, EPHA6, PLPP1, CACNA1C, ALCAM, PPP3CA, GRID1, LY6H, CACNA1A, CSAD, CELF4, SLC1A2, SORBS2, SBF2, MYO5B, GRK3, CSTPP1, CDK6, PLP1, KIF5C, RBFOX2, NR3C2, RMDN2, GDA, CYRIA, LRRTM3, GNPTAB, NALF1, EVI5, NFIA, ST18, PTGER3, PRR16, GPM6B, SLCO5A1, PLCZ1, FRY, FRMPD1, OR2L13, PARP8, MAML3, INTU, PCLO, FUT8, TRPM3, ODF2L, EML6, MDGA2, FBN1, ABCA5, MXI1, NRXN3, AGBL4, ZNRF1, ROR1, GPR26, CLMP, OTUD7A, CHST9, SHPRH, PALLD, DPP10, VSTM2L, NSG1, CRISPLD1, HCN1, CDON, CACNA1G, CERS6, SH3BP5, ANKRD6, RERGL, KCNMA1, ATP9A, PAMR1, LYST, DYNC2I1, TRIB2, CCND2, DGKH, MYO1D, SLC1A1, AFF2, NRG1, AKAP9, PAX6, SSBP3, BNC2, NRG3, CPEB3, LDLRAD3, RFX4, FHIT, SLC20A2, CHSY3, CLU, PDE4D, TRIM46, EML5, PCSK5, TP53I11, UBL3, PKIA, DYNC2LI1, BMP6, AHCYL2, NELL2, PRTG, CERS5, GSK3B, RSPO1, OPCML, IMMP2L, APBB2, ME3, NDRG4, RGS9, SKOR2, PID1, PLPPR1, BCAR3, PLEKHH2, COL27A1, RFC3, R3HDM1, ANK2, UNC13C, CSMD1, NRP2, IGSF11, UBE2H, CELF5, WNK2, CDH11, RIMKLB, PTPRJ, RNF157, TENM2, MLIP, ACVR1, PRKCE, TPD52L1, DAPK1, ADGRB3, GALNTL6, TTC8, IQGAP2, GRIK4, RALGPS2, PROM1, MEGF10, BCL2, VIT, DTNB, DOCK3, TENT2, ZNF423, DNAH12, CPEB4, DLGAP1, PRMT2, LMCD1, STK3, FSD1L, SPTBN1, AGT, GLIS3, RELN, LHFPL2, CES4A, LRP4, NREP, GRIK1, EPB41, C3orf70, INPP4A, MYT1L, TSHZ2, HES1, EFCAB6, ADAM19, TENM3, NOTCH3, KCNQ4, CAPRIN2, GRIA3, PTPRR, PON2, CNKSR3, PIEZO2, ARHGAP31, PTPRO, SLC8A1, NPTN, MAP3K5, ABCB11, REEP1, MICAL3, HS6ST3, CHD7, LTBP3, TUBB2B, SH3RF1, MYCBP2, KCNK10, LRRTM4, ANKS1B, CDH4, BCL11A, SFMBT2, MASP1, GNAQ, NAV1, PPA1, PHACTR1, TMPO, FBLN5, DNER, NOTCH2, KIF5A, ID2, GALNT3, GPC6, CFAP70, TRIM2, IRS1, SLC4A10, DEPTOR, ANKRD30BL, NEDD4L, ARHGAP32, EML1, HEATR5B, MAP3K9, PPIL6, LRRC3B, NCAN, MOK, ZEB1, ASPM, GRAMD1B, TNC, DLGAP4, COL4A2, TMTC2, FRMD5, CFAP91, KCTD2, AHNAK, RASGEF1B, CIT, ZFP36L1, CHCHD6, KCTD16, CSMD3, WLS, LRRC9, DGKI, KLHL1, ATP1B1, GRIA2, GLRA2, APOLD1, NEGR1, SLITRK5, SAMD5, LRRIQ1, MYO9A, ISLR2, PREX2, LHFPL6, ARFGEF3, KCTD1, TAFA2, RAPGEF4, FBXO32, TCF7L1, PODXL2, UNC79, COLGALT2, CNTNAP2, NRXN1, IQSEC3, KCTD8, SLFN11, NFATC2, RSPH1, DCLK1, FSTL1, COL23A1, COL4A1, VIPR2, PBX3, DNAH11, EMC2, INSC, SNCA, SHISA9, ANGPT1, SUCLG2, TAF4B, SLC1A3, SPEF2, KCNIP1, CRYAB, SSBP2, DDX31, DOCK11, SPARC, SIRT2, SYT5, TBC1D1, RIMS1, GDF10, PCSK6, ESRRB, CCDC112, GRIA1, EBF2, STK33, HYDIN, LMTK3, ADARB1, NTRK2, CEP83, NFASC, BCAN, PDZRN3, LHX4, RNF24, SHANK2, RIPOR2, CFAP43, ITPR2, ARRB1, XKR4, CTBP2, BZW2, RFX2, TEX2, ITGA2, ITSN1, ACSS1, EOMES, IGSF3, PIP5K1B, SUGCT, AUTS2, KIF21A, ST8SIA2, FMN2, NTM, ME2, AXIN2, EBF3, ST7, NEK10, IGSF21, CLTC, NMU, PHLDB1, SNTB1, GRM7, GCNT1, PCDH18, CERKL, SCN3A, HEG1, TGFBR2, CACNA2D3, RPS6KA2, CTTNBP2, CHD3, WWOX, CTSO, METTL6, RPGR, RUNX1T1, SOX2, MAPT, PTGIS, DTNA, VCAN, MACF1, TNS3, SCARB2, ANKRD36C, CPNE8, MGAT4C, KIAA0319, APBA1, ANO4, SBK1, SLC8A3, SLC44A5, WNT2B, CBFA2T3, TANC2, NEUROD1, NKAIN3, CPLX2, LNX1, TOX, ULK4, SYT14, KIF13A, FGFR2, PDLIM5, ELMOD1, GAP43, UBASH3B, DHRSX, RSPO2, WWTR1, TMOD2, CCDC81, NADK2, BMAL1, LRP1B, BICRAL, TPST1, DENND2B, HS3ST3B1, WNT3A, CFAP54, EYA4, FAM135B, PSAT1, TOP2A, SORL1, TMEFF2, PDGFRB, ANK3, BICDL1, PTPN5, STMN2, PLCE1, CSMD2, CCDC66, ACTL6B, SPATA17, ASIC2, POSTN, PARD3B, STXBP3, FGD4, MYO5A, COL9A2, PTPRM, TMEM132C, XPR1, B3GAT2, LRRC4C, GRM8, TFAP2A, SYT1, HERC3, CACNA2D1, FAR2, SCN2A, DNAH14, CAMK4, TSPAN9, PAK5, TTLL11, MYO3A, SPICE1, SYN3, ATRNL1, LINGO2, PCSK2, PLCB1, ZNF385B, HIF3A, ARPP21, CTNNA3, LRFN5, XPO4, PRMT8, FOXP4, NTRK3, CCBE1, KCNMB2, GFOD1, KAZN, SMAD3, ELP4, NUF2, RTN4RL1, ASTN1, NAV3, CACHD1, GALNT17, FGD6, NETO1, KCNIP4, CACNG7, CCDC30, BCAT1, DRC1, PLXNA4, KCNQ3, CELF3, DACH1, GSE1, EBF1, LHX1, EPHA4, MPPED2, INA, DYNC2H1, TCF4, LRRC7, STUM, CELSR1, MIS18BP1, CCDC40, SGIP1, KALRN, NEBL, WNT7B, VEPH1, CD276, PCBP3, FOXP1, FRMD4A, MAGI2, PPP2R2B, CNTN1, OSBP2, LMX1A, NRCAM, SYT7, LMX1B, MCF2L, SEZ6L, TENM4, KDM5B, KIF11, ADGRG2, SDK1, NYAP2, CHST11, MELK, ELAVL4, NELL1, AKT3, TMEM150C, ADGRL1, ODAD1, GFRA1, CRMP1, NCAM1, TOP6BL, PTPRN2, DPP6, GSN, MEF2C, BASP1, GABRA3, GNAL, NSUN7, GLRA1, KCNN2, JAKMIP1, HEATR5A, TCF20, BACE2, TTYH1, TNFRSF21, STAC, SRGAP1, GLS, MEIS1, TMTC1, CACNB4, DNAH7, COL4A5, CDH8, BOC, DGKB, PREX1, RAPGEF5, PLEKHA7, HOMER1, GPR39, SRRM4, COL12A1, NEK11, EYA2, FREM2, CDS1, TRIM36, KIAA1217, COL9A1, TJP1, CTNND2, UST, KCNK13, BTBD8, GNA14, SLA, FBXL2, KIDINS220, PHACTR3, CDH20, VIM, EVC, BRINP1, MGAT5, OLFM3, STX3, DENND5B, SPARCL1, SLC35F1, ADGRV1, ADCYAP1R1, COL22A1, ADAMTS6, FBXL7, IFT172, NLN, LYPD1, ZNF521, PCDH9, FHIP1A, FBXL17, ZBTB38, SLC22A3, CA8, DOCK1, MOV10, CAP2, RDH10, SLIT3, KLHL29, UBE2E2, ITGA6, PLXNA2, ANKFN1, NRXN2, TSC22D1, PPP1R13B, NCAM2, SV2C, BAIAP3, MARCHF1, IGF2BP2, NSG2, CEP170, CC2D1A, RORA, CC2D2A, GNAO1, SLC25A12, NKD1, CD2AP, RUNX2, SLIT2, KCNC2, SORCS3, PITPNC1, ACVR2A, NUP93, MCC, DST, ADAMTS16, SRCIN1, CUX2, DNM3, MTUS2, CHD9, SORCS2, KCND2, SPTBN4, ABR, PTPRT, POU6F2, KSR1, GABRG1, PELI2, PCP4, NEUROD4, SYNE2, BARHL1, LRIG3, NRN1, COL24A1, CDH22, ARHGAP11B, LRCH2, DIRAS2, ERC2, COL4A6, SETBP1, DCX, CACNA1B, TAFA1, RAB3C, CENPF, ANKRD36, PDE10A, TMEM132B, TLN2, XKR6, DNAI7, C6orf118, LGR4, DCC, CFAP47, GAD1, ZNF704, BICD1, MID1, PRKG1, PAX3, GUCY1A2, CDH12, DPYSL3, TRIO, PPP2R3A, ATP2B2, SIAH3, DNM1L, EFHC2, OPHN1, KLF7, SYN2, DSCAM, RAPH1, NTNG1, THRA, YAP1, SERINC5, KIF18B, ADCY1, UCHL1, ARHGAP1, KIAA1671, SHROOM3, DISC1, ARHGAP6, ABLIM3, PTPRS, ARHGAP26, ARHGEF33, FAT3, EPHA5, NPAS3, QKI, VGLL4, NRBP2, FAM78B, CHL1, SPTAN1, GRID2, MCF2L2, ITPR1, GREB1L, WNT5A, STXBP1, PLCXD3, TUBA1A, HAPLN1, CCDC148, PDZD2, ANTXR1, HECW1, FNDC3B, SHISA6, CRB2, FSTL4, SPOCK3, ELOVL6, AMER2, MED12L, FRMD3, LDB2, LEMD1, MT-ND4L, FOXN4, ST8SIA1, ZNF618, GABBR2, AFAP1, MACROD2, EYS, CREB5, ARHGAP21, SEMA6D, SPEG, CFAP69, TMEM178B, VAV3, FAM169A, LRRFIP1, PDLIM7, RCAN2, COL21A1, FANK1, MAN1A1, SCN9A, COL5A1, CSGALNACT1, SHTN1, DIAPH3, WDR49, FIGN, GDPD2, GNG2, ABCA8, DOCK4, DOK6, HIVEP3, SRGAP3, LRP2, GPC4, EDAR, SYT9, ZHX2, VWA8, GABRA1, RUNDC3B, ARHGAP20, SLITRK2, TRIM67, GAS7, SMC4, JPH4, CPLANE1, WDR35, VEZT, NMNAT2, ATP1A2, ADAMTS17, TNFRSF19, CLDN1, DSCAML1, CEP112, NMNAT3, ADCY2, PTPRE, PBX1, FBN3, TMEM67, FGFR1, CRIM1, PRKD1, MAMDC2, HRH1, WWC2, FRRS1L, TACC2, HSD17B2, LTBP1, PDE4DIP, ARMC3, KIF26B, FGF12, EPB41L1, ARHGEF12, TRPC4, EIF4G3, FAM20C, JAG1, DOP1A, GRB14, ABLIM1, RGMB, SMAP1, ASXL3, ZNF385D, KCNK2, ROBO2, PIP4K2B, WNT5B, SMOC1, SLC35F3, NUDT3, FGF14, PCDH7, ZMYND8, CDHR3, CLYBL, STK32A, SCMH1, KCNH5, CDHR1, DACH2, JAK2, RALYL, EPHB1, SPAG17, EPHA3, RBFOX1, SENP6, DOK5, PLD1, ATAT1, PCDH17, PIK3C2G, ALPK3, CORO2B, ENTPD4, RTN1, MSRA, DMD, CHST15, PLEKHG4B, ILDR2, CDH13, SUSD4, DAB1, ZNF710, PTAR1, CHD5, CTIF, ERBB4, AFF1, SYNE1, RBMS3, ADGRL2, TES, DNAI4, GARNL3

Column: NIHMS1703002-supplement-Supplementary_Tables.xlsx-Table_S11-Supplementary_Table_11_Disease_gene_lists
Caption: clinically and histopathologically unremarkable donors of both sexes across fetal development (Fig. 1b and **Supplementary Tables 1**)
Genes (54): SHANK3, RARS2, KIF4A, DKC1, FGFR1, SETD2, TCF4, DPYSL5, CDC42, EBF2, ZNF292, PMM2, ZIC1, AUTS2, PTF1A, WASHC5, HRAS, MACF1, AP1S2, MAST1, FOXP1, CDKN1C, BUB1B, AHDC1, B3GLCT, NID1, SPTAN1, BCL11A, BRAF, PITX2, TUBA1A, DDX3X, CCDC22, TMLHE, FZD3, WNT1, STXBP1, USP9X, TUBB2A, LAMC1, WDR37, B4GALT1, OPHN1, CHD7, PDGFRB, PPP1CB, CASK, INSIG1, PUS3, ZIC4, FOXC1, ARMC9, EBF3, L1CAM

Column: NIHMS1703002-supplement-Supplementary_Tables.xlsx-Table_S11-Unnamed_1
Caption: clinically and histopathologically unremarkable donors of both sexes across fetal development (Fig. 1b and **Supplementary Tables 1**)
Genes (42): C2CD3, CEP83, NPHP1, KATNIP, B9D1, CPLANE1, TMEM237, CEP41, AHI1, TMEM231, RPGRIP1L, TOGARAM1, KIF7, HYLS1, TMEM138, MKS1, CEP104, ARL13B, TCTN1, CEP120, IFT74, CSPP1, IFT172, CBY1, TMEM67, CC2D2A, INPP5E, ARMC9, CEP164, TCTN3, CEP290, NPHP4, OFD1, PDE6D, PIBF1, TMEM107, KIAA0586, B9D2, IFT38, KIAA0753, TCTN2, TMEM216

Column: NIHMS1703002-supplement-Supplementary_Tables.xlsx-Table_S11-Unnamed_2
Caption: clinically and histopathologically unremarkable donors of both sexes across fetal development (Fig. 1b and **Supplementary Tables 1**)
Genes (187): SOX11, MEIS2, USP50, POU3F3, TRIP12, ASXL1, SETD5, KANSL1, RABGAP1L, TCF12, PPP1R12A, RAC1, NAA10, CERT1, GNAI1, POGZ, TUBA1A, CTNNB1, TNNI2, SYNCRIP, EBF3, SNAP25, TAB2, CHD2, TMPRSS12, PDX1, SYNGAP1, VAMP2, EIF4A2, PUF60, EFTUD2, GOLPH3, GRIN2A, GABRB2, MAP2K1, CA5B, ARID1B, EIF4EBP1, KAT6A, EHMT1, SVIP, TLK2, SETDB2, HDAC8, TNPO3, WDR26, SET, DYRK1A, ARHGEF9, KMT2A, CNOT3, PLAC8L1, CAMK2A, ZMYND11, SATB2, HECW2, RAB11A, PRPF40A, PPM1D, EEF1A2, MTF1, HK1, VEZF1, MSL3, TEX12, AHDC1, MSI1, CASK, KCNB1, H2AC6, U2AF2, CDKL5, NSD1, SMAD4, WDR45, SIX3, DDX3X, PLEKHB2, ADNP, DNMT3A, NFIX, SNX11, SOX4, CHAMP1, SCN8A, MED13L, NEXMIF, VCF1, SLC2A1, TRAF7, USP9X, ASXL3, ZBTB20, CYP27C1, CHMP2A, ZC4H2, BRPF1, GFOD2, SMPD2, CNKSR2, CSNK2B, DNM1, PURA, SLC12A2, SLC22A23, PPP2R5D, SMARCA2, TAOK1, PRKG1, PPP1CB, TCF4, KCNQ3, PACS1, STXBP1, SLC6A1, PPP2R1A, TRIM72, PUM2, KCNQ2, CLTC, PAXX, CBL, NSD2, ZBED8L, CUL3, CHD4, GATAD2B, H1-4, HNRNPK, ANKRD11, BRAF, TCF20, BCL11A, COL23A1, HNRNPU, KAT6B, SETBP1, MRPL41, TBL1XR1, GUCA2A, EP300, FOSL2, ARIH1, DCX, UPF3B, IQSEC2, SOX5, KIF1A, PAQR6, CREBBP, FOXP1, MEF2C, KCNK3, ZBTB10, TSLIG3A, FOXG1, MYT1L, PTEN, AUTS2, CIDEC, MBD5, SIN3A, QRICH1, FOXP2, GNAO1, GRB14, MAP4K4, SMC1A, SIAH1, CTCF, CDK13, LRATD1, WAC, GRIN2B, PDHA1, PRKAR1A, CSNK2A1, TGFB2, ZBTB18, PTPN11, SCN2A, NALCN, CHD3, KDM6A, KCNH1, ID1, MECP2

Column: NIHMS1703002-supplement-Supplementary_Tables.xlsx-Table_S11-Unnamed_3
Caption: clinically and histopathologically unremarkable donors of both sexes across fetal development (Fig. 1b and **Supplementary Tables 1**)
Genes (107): NR3C2, ASXL3, TSLIG3C, SPAST, DSCAM, ANK2, GIGYF1, CNOT3, NUAK1, CHD2, MED13, ARID1B, TRIP12, DNMT3A, TAF6, TLK2, SYNGAP1, NRXN1, SCN2A, ASH1L, SETD5, SHANK3, ZNF559, CHD8, PTEN, AGAP2, APH1A, MLANA, CTCF, KATNAL2, ACHE, TCF7L2, MYO5A, KDM5B, SMURF1, CAPN12, CIC, CUL3, PAX5, RIMS1, UIMC1, PHF3, SLC6A1, BTRC, METTL26, KMT2E, RANBP17, RAPGEF4, P2RX5, KMT2C, GRIA1, ERBIN, SHANK2, CCIN, CTTNBP2, CACNA2D3, PTK7, ZC3H11A, KDM6B, NCKAP1, ILF2, ADCY3, NEXMIF, WAC, DDX3X, INTS6, FAM47A, DYNC1H1, CLASP1, USP45, FOXP1, TBL1XR1, ADNP, WDFY3, DPP3, TBR1, SMARCC2, MFRP, PCM1, PRKAR1B, UBN2, AKAP9, S100G, ETFB, GRIN2B, GABRB3, KMT5B, CCSER1, PHF2, CMPK2, TMEM39B, TSPAN4, PTMS, PLCD4, NAA15, DIP2C, PYHIN1, PRB4, POGZ, PCDH11X, MYT1L, FBXO11, GIMAP8, SRSF11, TNRC6B, DYRK1A, BCL11A

Column: NIHMS1703002-supplement-Supplementary_Tables.xlsx-Table_S11-Unnamed_5
Caption: clinically and histopathologically unremarkable donors of both sexes across fetal development (Fig. 1b and **Supplementary Tables 1**)
Genes (43): SYT14, AFG3L2, PRKCG, PDYN, BEAN1, SYNE1, ATXN3, ATXN2, GBA1, CAPN1, MYADM, ATXN8, EP300, TTC19, TMEM240, ADH1C, KIF26B, NOP56, PPP2R2B, NEFL, TTPA, ELOVL4, DAB1, FGF14, SLC4A1, ITPR1, PLD3, ATXN1, KCNC3, GLUD2, CACNA1A, TGM6, ATXN10, ATN1, KCNJ10, SPTBN2, KCND3, GJB1, ATXN7, MAPT, ELOVL5, TBP, FAT2

Column: NIHMS1703002-supplement-Supplementary_Tables.xlsx-Table_S11-Unnamed_6
Caption: clinically and histopathologically unremarkable donors of both sexes across fetal development (Fig. 1b and **Supplementary Tables 1**)
Genes (117): PCDHA7, CNPY4, TFR2, OR2AE1, HSF5, NUP88, SLC4A9, SIGLEC9, SORL1, EIF4EBP3, GAS2L2, EPHX2, NSF, LPO, CCDC25, MUC6, SYTL2, TANC2, ADAMTS20, RIN3, MARCHF10, INCA1, CBLC, ANKHD1, PSEN2, GP1BA, IMPA2, KCNH6, FNBP4, FAM209B, PTK2B, ZNF655, SLC52A1, NRG2, SPPL2A, STYX, PIP4K2C, PILRA, TAMM41, SIRPB1, TBC1D9B, SAG, PNPLA2, STAG3, MS4A7, USP8, PCDHA5, INPP5D, USP6NL, SCARA5, PCDHA12, GPD2, CYP3A43, ZNF609, OPRL1, PCDHA9, PSEN1, IGIP, SLC44A4, NME8, BCAM, SPAG7, APP, HLA-DPA1, LILRB1, KLHL40, ACP2, PCDHA1, PCDHA10, TREM2, GAL3ST4, LDB3, SNX1, ELMO1, RHBDD1, CR2, APOE, ANKHD1-EIF4EBP3, PCDHA3, TRAPPC14, ABCA7, PBK, AGFG2, CR1L, KIF1C, GRIN3B, CBX3, MINK1, CLCN1, DTNBP1, SQSTM1, STX18, CCDC81, ZCWPW1, MS4A6A, CD33, CASS4, APBB3, DHX33, RPL9, SIGLEC7, PCOLCE, NKG7, NYAP1, TREML4, ZNF594, CRACR2B, CEND1, POLR2E, AP4M1, NGEF, OPN5, RPS16, MGAT4B, CR1, ESCO2, ACE
